Source: Rummagene, which extracts columns of genes from supplementary tables. Genes are given as human symbols even where the study used another organism, and not in the table's order.

Genes (21): ABI3, AFF1, CHD8, CHMP4B, EYA1, ITGAM, KAT6A, LMNA, NUP205, OTULINL, PCGF1, PNKP, PPARGC1A, PSMA4, PTER, RNF168, RSF1, SETD2, SHPRH, SMC2, SMC4
Column: elife-80653-supp2.xlsx-Supplementary_File_2A-Supplementary_File_2A_Nuclear_Shape_Hits_-_FIBROBLASTS
Caption: identified in the siRNA oligo library as the second strongest hit in our screen (**Supplementary file 2A**)  Nuclear shape hits.(A) lists hits altering nuclear shape in fibroblast cells. (B) is a list of hits resulting in lower lamin A/C expression. (C) is a list of hits resulting in lowered lamin B1 expression

Genes (21): AIRE, ARRB1, ASXL3, ATAD2, CHAF1B, CHD1L, DOLK, GOSR2, HDAC10, ING2, JADE2, KDM4D, LPCAT2, MECOM, MFAP1, NCOR1, PHC3, PIAS4, TDRD5, TRIM66, USP21
Column: elife-80653-supp2.xlsx-Supplementary_File_2A-Unnamed_8

Genes (12): ACTB, CAMKMT, CBX7, CENPB, EP300, KAT6A, KDM4B, LMNA, MECOM, NSD1, NUP88, SMARCD3
Column: elife-80653-supp2.xlsx-Supplementary_File_2B-Supplementary_File_2B_LMNA_Expression_Hits_-_FIBROBLAST

Genes (15): BRWD1, EP300, ERCC5, ERLIN2, JMJD7, KAT6A, LMNB1, NUP88, PCGF6, PSMA4, SMARCA4, SMARCC1, TADA3, TDRD10, UIMC1
Column: elife-80653-supp2.xlsx-Supplementary_File_2C-Supplementary_File_2C_LMNB1_Expression_Hits_-_FIBROBLAST

Genes (97): ACAA1, ACTB, ACTL6A, ACTN2, ACTN3, AIRE, ANXA6, ARRB1, ASPH, ATF2, ATM, ATR, ATRX, BMI1, BPTF, BRCA2, BRDT, BUB1, BUB1B, CDC20, CDK2, CENPB, CHD1, CHD2, CHD3, CHD4, CHEK1, COMT, CREBBP, CTBP1, CTBP2, DDB1, DDB2, DNMT1, DNMT3A, DNMT3B, EHHADH, EMD, ENTPD1, EP300, ERCC5, EYA1, EYA2, EYA3, EZH1, EZH2, FBL, FDFT1, FKBP1A, FKBP2, FKBP5, FMR1, GADD45A, GALNT2, GJB1, GLE1, GTF2B, GTF2F1, GTF2H1, H2AZ1, HCFC1, HCK, HDAC1, HDAC2, HDGF, HELLS, HOXC13, ING1, ING2, ITGAM, ITGAX, JAK2, JARID2, KAT2A, KIF5B, KPNA1, KPNA2, KPNA3, KPNA4, KTN1, LAMB1, LBR, MECOM, MS4A1, MSH6, PARP1, PHC1, PHC2, PRDM1, PRMT1, PRMT2, SLC25A10, SLC37A4, SP110, STT3A, TRDMT1, TSPO
Column: elife-80653-supp1.xlsx-Supplmentary_File_1A-Unnamed_1
Caption: and 521 proteins involved in epigenetic and chromatin regulation, respectively (see Materials and methods; **Supplementary file 1A**)  High-throughput screening targets and hits.(A) lists the genes targeted in the screen. (B) is a file describing the plasmids generated during this study. (C) lists the antibodies used in this study. (D) is a comparative list of nuclear shape Z-score, nuclear shape raw score, nuclear area, and nuclear perimeter measurements

Genes (98): AFF1, ARID4A, ATXN7, AURKA, AURKC, BRD2, CHMP1A, DPF2, GADD45B, HLTF, KDM5A, KMT2A, LCP2, LMNA, LMNB1, LNPEP, MAD2L1, MBD1, MCM5, MECP2, MEN1, MFAP1, MGMT, MLLT6, MX2, MYO5A, NAB2, NAP1L1, NAP1L2, NAP1L3, NUP88, NUP98, ORC1, PCMT1, PCNA, PHF1, PHF2, PKN1, PLD1, PLP2, POLR2B, PRKAA1, PRKAA2, PRKAR1A, PRKCA, PRKCB, PRKCD, PRPH, PSMA4, RAC1, RAD21, RAG1, RAG2, RANBP1, RANBP2, RANGAP1, RBBP4, RBBP5, RBBP7, RING1, RNF2, RPA3, SALL1, SATB1, SEC13, SETMAR, SKP1, SLC2A3, SLC67A1, SLC9A1, SMARCA1, SMARCA2, SMARCA4, SMARCB1, SMARCC1, SMARCC2, SMARCD1, SMARCD3, SMARCE1, SP100, SSRP1, STRN, STX4, STX5, SUMO2, SUMO3, SUV39H1, SYPL1, TADA2A, TAF1, TAF10, TAF12, TAF5, TAF9, TRIM27, TRIM37, VAMP1, VAMP2
Column: elife-80653-supp1.xlsx-Supplmentary_File_1A-Unnamed_4

Genes (97): AAAS, AKAP1, ARID1A, ASH2L, AURKB, BANF1, BAP1, BAZ1B, BRD3, BRPF1, CBX4, CDS2, CDY2A, CDYL, CHAF1B, CHD1L, CUL4B, DPF1, DPF3, EDF1, EED, FXR2, GOSR2, GTF3C4, H4C1, HAT1, HDAC3, HIRA, JMJD7-PLA2G4B, KAT2B, KAT6A, KDM5C, KDM5D, KDM6A, MAD1L1, MBD2, MBD4, MGAM, MLLT10, MTA1, MTA2, MYOT, NCOA1, NCOA3, NSD2, NUP214, OGT, PCGF2, PIAS1, PIAS2, PRDM2, PRPF3, PTER, RAE1, RNF8, RPS6KA4, RPS6KA5, SEC22B, SMARCA5, SMC1A, SMC3, SQSTM1, STX7, STX8, SUMO1, SUPT3H, TAP1, TCEA1, TCF19, TCF20, TDG, TDO2, TECR, TM7SF2, TMEM11, TMPO, TNFRSF10C, TP53BP1, TPMT, TPR, TRIM24, TRIM26, TRRAP, TTK, UBE2A, UBE2B, UBE2E1, UBE2I, UBE2N, UPK1B, USP7, UTY, VAMP3, VRK1, WFS1, XPO1, ZKSCAN1
Column: elife-80653-supp1.xlsx-Supplmentary_File_1A-Unnamed_7

Genes (98): ALG3, AREL1, ATP6AP2, BET1, BRD8, BTN3A3, CARM1, CBX1, CGRRF1, CHAF1A, CKAP4, CLOCK, CTCF, CTR9, DCAF1, DIDO1, EHMT2, ERG28, ERLIN2, FAM3C, HDAC4, HDAC5, HDAC6, HDAC9, HUWE1, JADE3, KAT5, KAT7, KDM4A, KDM5B, KMT2B, LPCAT3, LPGAT1, MAPRE2, MCRS1, MORF4L1, MSL3, NCAPD2, NCOR1, NCOR2, NUP153, NUP155, NUP42, NUP50, NUP58, NUP93, PARP2, PCGF3, PGRMC1, PHF14, POM121, PPARGC1A, PRDM4, PRDM5, PRDM7, PRMT3, PRMT5, PSIP1, RAB10, RABAC1, RAI1, RNF40, RTN3, SCML2, SETD1A, SETDB1, SLC27A3, SLC35B1, SLK, SLU7, SMC2, SMC4, SMNDC1, SMYD5, SRCAP, STAG1, STAG2, STAG3, STARD3, STX6, SUPT7L, TADA3, TAF6L, TDRKH, TNIP1, TRIM28, TRIM66, TSPAN5, TSPAN9, TUBA1B, UBA2, USP15, USP16, USP3, VTI1B, WDR5, ZMPSTE24, ZMYND11
Column: elife-80653-supp1.xlsx-Supplmentary_File_1A-Unnamed_10

Genes (97): ACOT7, AHCTF1, AKAP8L, APOL2, ARL6IP1, ATP1B4, BAZ1A, BAZ2A, BOP1, BRD1, BRD4, BRMS1, CBX3, CBX5, CBX6, CBX7, CHD5, CHMP2B, CTDNEP1, DOLK, ELP4, EPC2, FETUB, HINFP, JADE2, JMJD6, KAT6B, KDM1A, KDM2A, KDM4B, KDM4C, KDM6B, KPNA6, L3MBTL1, LEMD3, MGLL, MTF2, NARF, NCAPD3, NCAPH, NEMP1, NRM, NUP160, NUP188, NUP205, NUP210, NUP62, OSTF1, PADI2, PADI4, PAXIP1, PDS5A, PDS5B, PHF19, PHF3, PHF8, PNKP, PYGO1, RPH3A, RYBP, SACM1L, SCMH1, SEC22A, SENP3, SENP6, SETD1B, SIN3A, SIN3B, SIRT1, SIRT2, SIRT3, SIRT4, SIRT5, SLC39A14, SMC5, SP140, SPEN, STX12, SUN1, SUN2, SUPT16H, SUZ12, SYNE1, SYNE2, TDRD7, TKFC, TMT1A, TOR1AIP1, UBR2, UNC50, USP21, USP22, USP49, VPS39, WAPL, WDR7, ZMYND8
Column: elife-80653-supp1.xlsx-Supplmentary_File_1A-Unnamed_13

Genes (95): ABI3, ACTL6B, AFF4, ANKZF1, ARID4B, ASXL2, ATAD2, ATAD2B, BAZ2B, BCOR, BRD7, BRPF3, BRWD1, CECR2, CHMP2A, CHMP4A, CHMP5, COPRS, CXXC1, DERL2, DNMT3L, ELP3, FAABTP, FZR1, GIMAP5, GOLT1B, GPKOW, HDAC7, HDGFL3, ING3, ING4, INO80, KANSL2, KDM3B, KMT5B, LPCAT2, MBD3, MBTD1, MCAT, MPHOSPH8, NCAPG2, NCAPH2, NLE1, NSD3, NUP54, NUP62CL, ORMDL2, OTULINL, PADI1, PADI3, PAF1, PBRM1, PHF10, PHF11, PHF20, PHF20L1, PHF21A, PHF7, PHIP, PIAS4, POLK, PRMT6, PRMT7, RAB30, RSF1, SARAF, SCCPDH, SENP1, SERP1, SETD2, SETD4, SETD5, SFMBT1, SIRT6, SIRT7, SMC1B, SMPD4, SND1, TAF5L, TAPBPL, TET2, THEM6, TMEM14C, TMEM214, TMEM230, TMEM38B, TMEM70, TOR1B, TRIM33, UBE2Q1, UBR7, UHRF1, UIMC1, WAC, ZCWPW1
Column: elife-80653-supp1.xlsx-Supplmentary_File_1A-Unnamed_16

Genes (96): ACTR6, AGPAT4, AGTRAP, ALG8, APMAP, ASH1L, ATXN7L3, BEND3, BRCC3, BRD9, CAMKMT, CBX8, CDC73, CHD7, CHD8, CHMP1B, CHMP6, CYBC1, DDX24, DERL1, DMAP1, EHMT1, ENY2, EP400, ERGIC1, FA2H, FAM3A, FUNDC2, G2E3, HDAC8, HIF1AN, HR, HSPBAP1, INTS12, IWS1, JMJD4, JPH3, KANSL3, KDM3A, KDM4D, KMT2C, KMT2E, LMBR1, LRRC8A, MBD5, MOSPD3, MTA3, MYORG, NCAPG, NCEH1, NCLN, NDC1, NSD1, NUP107, NUP133, NUP37, PHF12, PHF23, PHRF1, PLGRKT, POPDC2, PRDM10, PRDM11, PRDM12, PRDM13, PRDM14, PRDM15, PRDM16, PRDM8, PRDM9, PRMT8, RIOX1, RNF17, RNF20, RTN4, RUSF1, SAP130, SENP2, SENP7, SFMBT2, SLC30A6, SMC6, SMYD2, SMYD3, STK31, SUDS3, SUV39H2, TDRD1, TMEM109, TMEM38A, TMEM43, UNC45A, USE1, VCPKMT, VKORC1, ZNF335
Column: elife-80653-supp1.xlsx-Supplmentary_File_1A-Unnamed_19

Genes (94): ACTR5, ACTR8, ALG2, ASXL3, ATAT1, BRMS1L, CBX2, CDCA5, CENPT, CHD6, CHD9, CHMP4C, CHMP7, DOT1L, DPY30, DYDC2, EPC1, FBXO17, FBXO44, FBXW9, HASPIN, HDAC10, HDAC11, HDGFL2, ING5, JADE1, JAGN1, KAT8, KDM2B, KDM7A, KDM8, KMT5C, L3MBTL2, L3MBTL3, L3MBTL4, LMNB2, METTL8, MLIP, MMGT1, MYSM1, NAA50, NAA60, NDEL1, NUP210L, NUP85, OSBPL8, OTULIN, PCGF1, PCGF5, PCGF6, PHC3, PHF21B, PHF5A, PHF6, PLEKHO2, PLPP7, POM121L2, PRDM6, PRMT9, PYGO2, REEP6, RHBDD1, RHPN1, RIOX2, SEC11C, SEH1L, SETD3, SETD6, SETD7, SETDB2, SGF29, SKIC8, SLC35B4, SLC41A2, SLC61A1, SMYD4, SP140L, TAF3, TDRD12, TDRD3, TET1, TEX30, TMEM120A, TMEM126A, TMEM209, TMEM222, TMEM41A, TMUB1, TRAF3IP3, TUBA1C, VMP1, WDR82, ZGPAT, ZNF276
Column: elife-80653-supp1.xlsx-Supplmentary_File_1A-Unnamed_22

Genes (77): AEBP2, ASXL1, BANF2, BRD10, BRWD3, CDYL2, CENPW, CHMP4B, CMTM5, CSTL1, CTCFL, CWF19L2, DNAAF10, DPY19L3, DTX3L, DYDC1, EEF2KMT, ETFBKMT, GIMAP1, GPATCH11, HACD2, HDGFL1, JMJD1C, JMJD7, JMJD8, KANSL1, KDM1B, KLHL31, KMT5A, LEMD2, LEO1, LNP1, METTL21A, METTL21C, MIA3, NACC2, NUP35, NUP43, PADI6, PHF13, POM121C, PWWP2B, RGPD1, RGPD2, RMDN2, RNF168, SCML4, SENP5, SGO1, SHPRH, SLC22A24, SMYD1, STING1, SUN3, SUN5, SYNE3, SYNE4, TADA1, TAF1L, TDRD10, TDRD5, TDRD6, TDRD9, TET3, TMEM120B, TMEM201, TMEM74, TMEM86B, TMTC3, TOR1AIP2, UBE2U, USP50, USP51, VKORC1L1, VMA12, ZCWPW2, ZDHHC24
Column: elife-80653-supp1.xlsx-Supplmentary_File_1A-Unnamed_25

Genes (42): ABI3, AFF1, AIRE, ARRB1, ASXL3, ATAD2, CHAF1B, CHD1L, CHD8, CHMP4B, DOLK, EYA1, GOSR2, HDAC10, ING2, ITGAM, JADE2, KAT6A, KDM4D, LMNA, LPCAT2, MECOM, MFAP1, NCOR1, NUP205, OTULINL, PCGF1, PHC3, PIAS4, PNKP, PPARGC1A, PSMA4, PTER, RNF168, RSF1, SETD2, SHPRH, SMC2, SMC4, TDRD5, TRIM66, USP21
Column: elife-80653-supp1.xlsx-Supplmentary_File_1D-Supplementary_File_1D_Fibroblast_shape_Z-score_raw_score_area_and_perimenter_measurements; elife-80653-supp3.xlsx-Supplementary_File_3A-Supplementary_File_3A_Validation_of_fibroblast_nuclear_shape_hits

Genes (9): AURKA, AURKB, BUB1B, CHEK1, DDX24, MAD2L1, PCNA, RAD21, SGO1
Column: elife-80653-supp1.xlsx-Supplmentary_File_1D-Unnamed_6

Genes (35): ARID4B, ATAT1, BRDT, CHAF1A, CHMP6, CWF19L2, DDB1, ERGIC1, FA2H, HR, KMT2E, MBD2, MCM5, NUP205, NUP58, NUP62, NUP85, PHF5A, PRDM14, PRMT2, RAD21L1, SLC27A3, SLC35B1, SLU7, SMNDC1, SSRP1, STK31, SUDS3, SUPT7L, SYNE1, TDRD9, TTK, VRK1, XPO1, ZNF276
Column: elife-80653-supp3.xlsx-Supplementary_File_3B-Supplementary_File_3B_Validation_of_fibroblast_increased_nuclear_size_hits
Caption: 34 factors needed for proper nuclear shape in MCF10AT cells (Figure 3A and B; **Supplementary file 3D**)  Screen validation.(A) lists validation results for the nuclear shape screen in fibroblast cells. (B) lists validation results for hits increasing nuclear size in fibroblast cells. (C) lists validation results for hits decreasing nuclear size in fibroblast cells. (D) identifies nuclear shape hits in MCF10AT cells. (E) lists lamin A interacting peptides

Genes (14): BANF2, BRD2, CKAP4, EYA3, ITGAX, MAPRE2, MLLT10, PHF10, RAI1, SIRT4, SIRT7, SMC1B, STX5, VMA21
Column: elife-80653-supp3.xlsx-Supplementary_File_3C-Supplementary_File_3C_Validation_of_fibroblast_decreased_nuclear_size_hits

Genes (20): AAAS, BANF1, DPF2, FAABTP, HASPIN, HLTF, JAGN1, JMJD7, KAT2B, KPNA2, LMNA, NDC1, NUP155, NUP93, ORC1, PHF20, PHF6, RAD21L1, RANBP2, SKP1
Column: elife-80653-supp3.xlsx-Supplementary_File_3D-Supplementary_File_3D_Nuclear_shape_hits_-_MCF10AT

Genes (14): BRD8, CDY2A, CHMP7, COPRS, CTDNEP1, EP300, EYA1, GTF2F1, METTL21C, SUDS3, TAF3, TMEM86B, TRIM66, WAPL
Column: elife-80653-supp3.xlsx-Supplementary_File_3D-Unnamed_8

Paper: PMC10259489
